Paper: PMC7792208
Source: Rummagene, which extracts columns of genes from supplementary tables. Genes are given as human symbols even where the study used another organism, and not in the table's order.

Column: 13058_2020_Article_1384.nxml--Unnamed_0
Caption: genomic profiles of CLCIS, PLCIS, and FLCIS (and invasive tumours), with recurrent gains of **1**  Somatic mutations in lobular neoplasia, primary ILC (and their variants), and metastatic ILCCLCIS (n = 43)MutationsPIK3CAERBB2ERBB3RUNX1CBFBFOXA1GATA3ARID1ATP53TBX3KMT2CMAP3K1ESR1AKT1PTENNF1AmpFGFR1
Genes (17): AKT1 ARID1A CBFB ERBB2 ERBB3 ESR1 FGFR1 FOXA1 GATA3 KMT2C MAP3K1 NF1 PIK3CA PTEN RUNX1 TBX3 TP53
